Paper: PMC6630005
Source: Rummagene, which extracts columns of genes from supplementary tables. Genes are given as human symbols even where the study used another organism, and not in the table's order.

Column: CNS-25-855-s001.xlsx-Table_S1-Unnamed_1
Caption: performance of VEGAS2 for gene‐based analysis. For the full results, see Supporting Information Table **S1**  Click here for additional data file
Genes (59): ABCA7 AGBL2 APOC1 APOC2 APOC4 APOE BCAM BCL3 BIN1 C1QTNF4 CBLC CD2AP CD33 CEACAM16 CELF1 CHRNA2 CLASRP CLPTM1 CLU CR1 CR1L DMPK DMWD EPHA1 EXOC3L2 FBXO46 FNBP4 GEMIN7 HLA-DQA1 HLA-DQB1 HLA-DRB1 IGSF23 KBTBD4 MS4A2 MS4A3 MS4A4A MS4A6A MS4A6E MTCH2 NDUFS3 NECTIN2 NKPD1 NUP160 PICALM PPP1R37 PSMC3 PTK2B PVR RELB RSPH6A SIX5 SLC24A4 SLC39A13 SNRPD2 SORL1 SPI1 SSBP4 TOMM40 TRAPPC6A

Column: CNS-25-855-s001.xlsx-Table_S2-Unnamed_1
Caption: performance of VEGAS2 for gene‐based analysis. For the full results, see Supporting Information Table **S1**  Click here for additional data file
Genes (113): AMOTL1 ANKHD1 ANKHD1-EIF4EBP3 APH1B ARHGDIB ARID3A ARMC7 ATP5PD ATP6V1G2 CDHR2 CISD1 CKB CPM CRYBB3 CSNK2B CUX2 CYTH1 DDX39B EFCAB12 EIF1B EIF4EBP3 ELF5 EPHA1 EXOSC7 FKBP9 FOXO3 H4C7 HAS1 HECTD4 HMHB1 HSPA4 HTR2A IDH3B IFITM10 IL15 INVS IPMK KCNA2 KCNJ11 KCTD2 KLRC2 LILRA5 LPAR6 LRRC52 MAD1L1 MAFK MAPK8 MARK3 MCCD1 MEX3D MIPEP MS4A4A MT1M NARS2 NPHS1 NUDT14 OAS2 PABPC1 PCDHA1 PCDHA10 PCDHA11 PCDHA12 PCDHA13 PCDHA2 PCDHA3 PCDHA4 PCDHA5 PCDHA6 PCDHA7 PCDHA8 PCDHA9 PCDHAC1 PDE4B PDIK1L PINX1 PLD2 PLEKHA1 RARB RB1 RGL1 RGS9 SAXO2 SELENOM SFXN1 SH2B3 SH3YL1 SLC16A5 SLC2A11 SLC35A4 SLC4A9 SRA1 THNSL2 TICAM2 TMCO6 TMED7 TMED7-TICAM2 TMEM184C TMEM237 TOP2A TREM2 TRIM36 TRIM49B TRIM63 TRMT61A UBE2L3 USP24 VPS33A WAC WDR91 YDJC ZDHHC3 ZSCAN21 ZYX

Column: CNS-25-855-s002.docx-0-Gene
Caption: AD‐associated expression profiles from the PFC region (Supporting Information Table **S3**)  Click here for additional data file
Genes (12): ANKHD1-EIF4EBP3 EPHA1 HECTD4 MS4A4A OAS2 PABPC1 PINX1 SLC16A5 SLC2A11 TREM2 UBE2L3 ZYX

Column: CNS-25-855-s002.docx-1-Gene
Caption: AD‐associated expression profiles from the PFC region (Supporting Information Table **S3**)  Click here for additional data file
Genes (14): ANKHD1-EIF4EBP3 EPHA1 HECTD4 MS4A4A OAS2 PABPC1 PINX1 SAXO2 SLC16A5 SLC2A11 TREM2 UBE2L3 YDJC ZYX

Column: CNS-25-855-s002.docx-3-Gene
Caption: AD‐associated expression profiles from the PFC region (Supporting Information Table **S3**)  Click here for additional data file
Genes (13): ANKHD1-EIF4EBP3 EPHA1 MS4A4A OAS2 PABPC1 PINX1 SAXO2 SLC16A5 SLC2A11 TREM2 UBE2L3 YDJC ZYX
